Gene lists read by software from the paper's tables and supplementary files (Rummagene). Names were converted to human gene symbols, whatever the organism studied; row order is not kept.

Genes (15): AMDHD1, CARS1, CASR, CLDN14, CYP24A1, CYP2R1, DGKD, DGKH, DHCR7, GATA3, GC, GCKR, RGS14, RSPH14, SEC23A
Column: 12937_2021_Article_735.nxml--Nearby_gene
Caption: from corresponding GWAS summary datasets at a genome-wide significant level (P < 5 × **1**)  Characteristics of the single-nucleotide polymorphisms associated with serum 25-hydroxyvitamin D, calcium, and parathyroid hormone levels and their associations with coronary artery disease in patients with diabetesBetaGCDHCR7CYP2R1CYP24A1AMDHD1SEC23ACASRDGKDCARSGCKRDGKHGATA3RGS14CLDN14RTDR1

Paper: PMC8489084
